Paper: PMC5239522
Source: Rummagene, which extracts columns of genes from supplementary tables. Genes are given as human symbols even where the study used another organism, and not in the table's order.

Column: oncotarget-07-51898-s002.xlsx-n_219-gene
Caption: and study of meta-analysis. A total of 258 genes (including 15 endogenous control genes, **Supplementary Table 2**)
Genes (211): ABCC4 ACTR3 ALDH1A1 ALDH9A1 ALX1 AMFR ARHGDIB ARL4A ASCL1 ATP13A3 ATP8A2 BACE2 BACH2 BCAM BFSP1 BTK C2orf72 CARHSP1 CASK CCND2 CCNE1 CCNE2 CCR7 CCSER2 CCT3 CDK13 CDK2AP2 CEACAM1 CHKA CIT CKAP5 CLDND1 CNN3 COL9A2 CORO1A CRIPTO CRK CSH1 CTF1 CTSL CUBN CXCL12 CXCL3 CXCL6 CXCL8 CYP3A5 DAXX DBP DDC DDX46 DEPDC1B DKK1 DPP4 DTNB DTX3 DUSP4 E2F1 E2F4 EIF3E EIF4E2 ENDOD1 ENTR1 ERBB2 ERO1A FADD FAM91A1 FIG4 FOXA1 FUCA1 FUT3 G3BP2 GABPB2 GAP43 GINS1 GNS GPC3 GRAMD4 GRK3 H2AZ1 HAT1 HIF1A HILPDA HLA-DPB1 HLA-DQB1 HLF HOXB7 HPN HSP90B1 HSPD1 HSPG2 HUWE1 ICA1 ICAM1 IFRD2 IGL IL16 INHA IRF2 IRX5 ITM2A KCNA5 KCNJ12 KLK11 KRT6B LBR LGALS8 LPAR1 MAFK MANEA MAP1A MAP3K12 MAPRE2 MARCHF6 MARK1 MCM4 MCM6 MCM7 MED13L MS4A1 MST1R MYH10 MYLK MYOM2 NACA NAP1L1 NASP NFYB NGDN NKX2-1 NOL3 NUDCD1 ODC1 OGFRL1 P2RY6 PAFAH1B3 PAICS PAK1 PBXIP1 PCLAF PCSK1 PDE7A PDS5A PELI2 PEX3 PEX7 PFN2 PGAM1 PGLS PLCL2 PLGLB2 PLOD2 POLR2C POU2AF1 POU5F1 PRKACB PTBP2 PTGES PTK7 PTPN9 PTPRCAP PYGL RET RFTN1 RNASE2 RPL27A RPL34 RPS3 RRM2 RUNX3 SCGB3A1 SCNN1A SEC31A SELENOW SELP SEPTIN11 SERPINB5 SF3B1 SIAH1 SLC2A1 SLC7A1 SMU1 SPAST SPOCK2 SPRR1B SSBP2 ST8SIA1 STARD10 STC1 STX1A TAF3 TCIRG1 TERT TFF3 TLE2 TOX3 TRIM29 TRIO TRPC4AP TUBB UBXN1 UHRF1 USP37 VEGFC VIP WFDC2 XBP1 XRCC6 ZFP64 ZMAT2 ZNF551 ZWINT

Column: oncotarget-07-51898-s002.xlsx-control_n_15-gene
Caption: and study of meta-analysis. A total of 258 genes (including 15 endogenous control genes, **Supplementary Table 2**)
Genes (14): ACTB B2M GAPDH GUSB HMBS HPRT1 IPO8 PGK1 POLR2A PPIA TBP TFRC UBC YWHAZ

Column: oncotarget-07-51898-s002.xlsx-delete_n_24-gene
Caption: and study of meta-analysis. A total of 258 genes (including 15 endogenous control genes, **Supplementary Table 2**)
Genes (19): ALPG C5orf24 CALCA CASR CCKBR CYP3A4 CYP3A43 DEFA6 FEV FGF4 IGLL1 IL11 LCT LSMEM2 MEP1B PDIA2 PTBP1 SLC1A7 SLC26A3
